Gene lists read by software from the paper's tables and supplementary files (Rummagene). Names were converted to human gene symbols, whatever the organism studied; row order is not kept.

Genes (5): CPVL IFNAR1 SEMA6A SLC29A2 TRPV2
Column: 97320630017348.nxml--Unnamed_3
Caption: SEMA6A, TLE1, LOC645382, SLC4A4 and ZNF518A were expressed in the brain, data shown in **Table 2**  26 genes were found to be expressed in brain tissues and other tissues from DEG tissue Expression dataLOC100132540IFNAR1LRRC8AMETTL14Myo18aNLGN1LOC652346PMLSEMA6ATLE1LOC645382SLC4A4ZNF518A

Genes (6): CDK6 COL4A2 IGF2BP2 KYNU PAX3 PLK4
Column: 97320630017348.nxml--Unnamed_4

Genes (6): BSPRY GNAL LMO3 LRRC8A PML TRPM7
Column: 97320630017348.nxml--Unnamed_5

Genes (11): CDK6 CNPY3 DTNA GNAL GPR84 H2AC4 H2AC8 LMO3 N4BP2L1 ST8SIA4 ZNF337
Column: 97320630017348.nxml--GENE

Genes (9): IFNAR1 LRRC8A METTL14 NLGN1 PML SEMA6A SLC4A4 TLE1 ZNF518A
Column: 97320630017348.nxml--GENE_1

Paper: PMC8225597
